Paper: PMC12282691
Gene lists read by software from the paper's tables and supplementary files (Rummagene). Names were converted to human gene symbols, whatever the organism studied; row order is not kept.

Column: medi-104-e43447.nxml-Table_2-Protein; medi-104-e43447-s001.docx-8-eTable_9_Coloc_colocalization_analysis
Genes (10): PRRT3, CACYBP, TARBP2, MOCS2, CALCOCO2, TNFAIP8, CETN3, PVALB, TNIP1, PSTPIP2

Column: medi-104-e43447-s001.docx-3-eTable_4_Associations_of_circulating_protein_levels_with_incident_Atopic_dermatitis
Genes (23): COL9A1, CACYBP, ADH1B, CLTA, TNIP1, IL21R, CALCOCO2, PVALB, SLMAP, MOCS2, AIF1, TNFAIP8, CD2AP, TARBP2, PRRT3, PSTPIP2, FRMD4B, AKT3, MAP2K1, IPCEF1, NEXN, CLIP2, CETN3

Column: medi-104-e43447-s001.docx-4-eTable_5_CIS-pQTL_available_in_UKB-PPP_cohort_database_9
Genes (20): PVALB, NEXN, CACYBP, IPCEF1, SLMAP, MAP2K1, AKT3, CETN3, TNIP1, ADH1B, COL9A1, TNFAIP8, PSTPIP2, MOCS2, TARBP2, AIF1, CD2AP, CALCOCO2, CLIP2, PRRT3

Column: medi-104-e43447-s001.docx-5-eTable_6_Associations_between_genetically_proxied_protein_expression_and_Atopic_dermatitis
Genes (18): TARBP2, TNIP1, PRRT3, AIF1, TNFAIP8, CALCOCO2, CACYBP, MOCS2, PVALB, CETN3, IPCEF1, CLIP2, COL9A1, CD2AP, NEXN, SLMAP, AKT3, PSTPIP2

Column: medi-104-e43447-s001.docx-7-eTable_8_SMR_Associations_of_Serum_Protein_Expression_with_Atopic_dermatitis
Genes (9): PSTPIP2, TNFAIP8, PRRT3, CALCOCO2, TARBP2, CETN3, CACYBP, PVALB, MOCS2
